Paper: PMC9897592
Gene lists read by software from the paper's tables and supplementary files (Rummagene). Names were converted to human gene symbols, whatever the organism studied; row order is not kept.

Column: v1.xml-Table_2-Gene_Symbol; v1.xml-Table_3-Gene_Symbol
Genes (19): ABCC8, ACVRL1, AQP1, ATP13A3, BMP10, BMPR2, CAV1, EIF2AK4, ENG, GDF2, GGCX, KCNK3, KDR, KLK1, SMAD1, SMAD4, SMAD9, SOX17, TBX4
